Paper: PMC10942999
Gene lists read by software from the paper's tables and supplementary files (Rummagene). Names were converted to human gene symbols, whatever the organism studied; row order is not kept.

Column: 41420_2024_1907_MOESM1_ESM.docx-0-Gene
Genes (24): CFLAR, TSPO, TP53, NPPB, BIRC2, MYH7, NPPA, OPA1, TFEB, ENDOG, BID, BAX, ATP2A2, BECN1, DNM1L, BNIP3, BCL2, RYR2, PINK1, MFN1, COX4I1, BOK, GAPDH, MYH6
